Paper: PMC8236178
Source: Rummagene, which extracts columns of genes from supplementary tables. Genes are given as human symbols even where the study used another organism, and not in the table's order.

Column: 12885_2021_Article_8477.nxml--Unnamed_0
Caption: TDO**2**  Correlation between TDO2 expression and various molecules including cancer stem cell markers in renal cell carcinomaALDH1PositiveNegativeCD44CD133EGFRHER2p53
Genes (5): PROM1, CD44, EGFR, ALDH1A1, ERBB2
